Paper: PMC11995581
Gene lists read by software from the paper's tables and supplementary files (Rummagene). Names were converted to human gene symbols, whatever the organism studied; row order is not kept.

Column: 12888_2024_Article_6395.nxml-Table_2-Gene; 12888_2024_Article_6395.nxml-Table_3-Gene_Symbol
Genes (8): PBK, TOP2A, AURKB, PVALB, MKI67, CALM1, KIF5B, SST
